Gene lists read by software from the paper's tables and supplementary files (Rummagene). Names were converted to human gene symbols, whatever the organism studied; row order is not kept.

Genes (61): A2M, ACTG1, ACTN1, AHSG, ALDOA, ANXA1, APOA1, APOA4, APOE, C3, C4A, C9, CD36, CFB, CHI3L1, CIDEA, CLU, CORO1A, CSN1S1, ENO1, F2, FASN, FGB, FN1, GAPDH, GGT1, GPI, GSN, HK3, HP, HSP90AA1, ITIH4, KRT1, LALBA, LCN2, LDHB, LIPG, LPL, LPO, LRG1, LTF, MPO, MSN, MYH9, NPC2, PGD, PGK1, PGLYRP1, PKM, PLIN3, PPIA, PYGL, S100A8, SDS, SERPINA1, SERPINB1, SERPINC1, SERPINF1, SERPING1, TF, TIMP3
Column: 41598_2022_Article_21804.nxml--Gene_symbol
Caption: related to carbohydrate, protein and lipid metabolisms as well as immune system processes (Table **2**)  Milk proteins affected by feed restriction during the H trial (short duration and high intensity: − 66% of DMI for 6 days) (n = 8 Holstein dairy cows) and involved in GO terms related to carbohydrate (A), lipid (B), and protein (C) metabolisms or the immune system (D). Fold change (FC) is the log2 ratio between d 5 and d-2. ∞ represent proteins only found in milk during feed restrictionPGDALDOAGPIGAPDHHK3SDSPGK1PYGLPKMENO1CHI3L1LDHBLALBAANXA1APOA4MPOAPOEPLIN3APOA1C3FASNCD36CIDEACSN1S1NPC2LIPGLPLHSP90AA1SERPINB1MYH9S100A8LOC786410SERPINC1SERPINA1FN1C4AAHSGGSNMSNSERPINA3-6SERPINA3-2SERPINA3-7SERPINA3-3CLU281,035A2MSERPING1LTFITIH4TIMP3SERPINF1PPIAACTN1CATHL4CORO1AHPENSBTAG00000048030ENSBTAG00000050586LRG1F2VGNC:83,556PGLYRP1C9CATHL1TFACTG1LCN2ENSBTAG00000054702ENSBTAG00000050373ENSBTAG00000050515LPOFGBCFBGGT1KRT1CSN1S2

Paper: PMC9640695
